Paper: PMC6150972
Source: Rummagene, which extracts columns of genes from supplementary tables. Genes are given as human symbols even where the study used another organism, and not in the table's order.

Column: 13287_2018_Article_984.nxml--Haematopoietic_marker
Caption: after culturing endothelial cells with glucose in the presence or absence of pMSCs for **7**  pMSCs modulate expression of genes mediating endothelial cell (EC) permeability and leukocyte infiltration of ECsALOX5NPPBIL1βIL6ICAM1CAV1NPR1ENGVCAM1SELLSELE
Genes (7): CD86, CD80, PTPRC, CD83, CD19, CD14, CD40
